Source: Rummagene, which extracts columns of genes from supplementary tables. Genes are given as human symbols even where the study used another organism, and not in the table's order.

Genes (16): CD14, ITGA1, CD274, MRC1, CD2, CD86, CD163, CSF1R, SIGLEC1, CD40, CD93, CD36, CD38, CD44, FCGR1A, CD80
Column: 41590_2026_2718_MOESM10_ESM.xlsx-Fig_6h-marker; 41590_2026_2718_MOESM10_ESM.xlsx-Fig_6i-marker; 41590_2026_2718_MOESM10_ESM.xlsx-Fig_6j-marker; 41590_2026_2718_MOESM16_ESM.xlsx-Extended_Data_Fig_6d-marker

Genes (13): MRC1, CSF1R, CD44, CD2, CD86, CD274, CD14, CD80, SIGLEC1, FCGR1A, CD93, CD36, CD38
Column: 41590_2026_2718_MOESM10_ESM.xlsx-Fig_6k-Unnamed_0

Paper: PMC13792966
